Gene lists read by software from the paper's tables and supplementary files (Rummagene). Names were converted to human gene symbols, whatever the organism studied; row order is not kept.

Genes (11): C1RL, CHTF8, GAPDH, KLF4, METTL3, MMP24, PPP2R5D, SET, TFE3, TSKU, YTHDF2
Column: 12885_2021_Article_8961.nxml--Gene
Caption: of mRNA or miRNA expression. The primers used for qRT-PCR were presented in Table **1**  The primers used for qRT-PCRC1RLCHTF8MMP24PPP2R5DSETTFE3TSKUKLF4METTL3YTHDF2GAPDHPrimary (pri) miR-1915Precursor (pre) miR-1915

Paper: PMC8590782
